Source: Rummagene, which extracts columns of genes from supplementary tables. Genes are given as human symbols even where the study used another organism, and not in the table's order.

Genes (18): HSD3B1, MIGA1, ZZZ3, ADAM30, HAO2, DNAJB4, WARS2, REG4, HMGCS2, NEXN, ZNF697, HSD3B2, PHGDH, TBX15, USP33, FUBP1, NOTCH2, RUMY2
Column: NIHMS474982-supplement-2.xls-Sheet1-Gene_Name
Caption: rate and percentage of cells with nuclear AR localization (Fig. 2b, Supplementary Fig. 2a-c, **Supplementary Table 2**)

Genes (11): PPP4R2, MITF, EIF4E3, SHQ1, PDZRN3, RYBP, PROK2, EBLN2, GXYLT2, GPR27, FOXP1
Column: NIHMS474982-supplement-2.xls-Sheet1-Gene_Name_2
Caption: rate and percentage of cells with nuclear AR localization (Fig. 2b, Supplementary Fig. 2a-c, **Supplementary Table 2**)

Genes (31): PIM1, PPARD, ARMC12, KCTD20, CLPS, PI16, C6orf89, TEAD3, FANCE, TNFRSF21, LHFPL5, ETV7, CLPSL1, STK38, TULP1, BNIP5, PNPLA1, MAPK14, FGD2, SLC26A8, PPIL1, MTCH1, SRPK1, SRSF3, RPL10A, BRPF3, MAPK13, ADGRF1, PXT1, CDKN1A, CPNE5
Column: NIHMS474982-supplement-2.xls-Sheet1-Gene_Name_3
Caption: rate and percentage of cells with nuclear AR localization (Fig. 2b, Supplementary Fig. 2a-c, **Supplementary Table 2**)

Genes (11): SAXO1, ADAMTSL1, HAUS6, PLIN2, RRAGA, RFX3, GLIS3, BNC2, SH3GL2, CNTLN, DMRTA1
Column: NIHMS474982-supplement-2.xls-Sheet1-Gene_Name_4
Caption: rate and percentage of cells with nuclear AR localization (Fig. 2b, Supplementary Fig. 2a-c, **Supplementary Table 2**)

Genes (106): ALKBH7, RAX2, DAPK3, FUT6, SH2D3A, FSD1, HDGFL2, TNFSF14, TLE6, YJU2, ZNRF4, GNG7, LRG1, TBXA2R, UBXN6, TMIGD2, SH3GL1, SEMA6B, MRPL54, ZNF555, ACER1, MLLT1, ZNF57, ACSBG2, GPR108, MAP2K2, TLE2, CACTIN, DENND1C, PLIN3, ZBTB7A, SLC39A3, CRB3, ZNF554, C3, SIRT6, UHRF1, HMG20B, SLC25A23, KHSRP, RANBP3, DPP9, GNA11, FUT3, PRR22, HSD11B1L, GIPC3, LONP1, STAP2, CAPS, FZR1, ANKRD24, PIP5K1C, ZFR2, VAV1, NMRK2, MATK, DOHH, PIAS4, ADGRE1, MPND, CELF5, CD70, ARRDC5, DIRAS1, GTF2F1, MFSD12, NDUFA11, FEM1A, MYDGF, FUT5, PSPN, CHAF1A, DUS3L, TLE5, TRIP10, ATCAY, NFIC, SHD, NCLN, TICAM1, ZNF77, PLIN5, MICOS13, SLC25A41, PTPRS, CREB3L3, TIPE1, S1PR4, KDM4B, GNA15, CLPP, PLIN4, APBA3, SAFB2, ZNF556, SAFB, EBI3, RFX2, TNFSF9, CATSPERD, SGTA, VMAC, RPL36, TJP3, NRTN
Column: NIHMS474982-supplement-2.xls-Sheet1-Gene_Name_5
Caption: rate and percentage of cells with nuclear AR localization (Fig. 2b, Supplementary Fig. 2a-c, **Supplementary Table 2**)

Genes (93): LGALS4, ARHGEF1, ZNF114, MAP4K1, FBXO27, LYPD4, GNG8, ATP1A3, AP2S1, ZNF574, CCDC9, TMEM145, SELENOW, TMEM160, POU2F2, NAPA, SIRT2, BICRA, LYPD3, NPAS1, DMRTC2, PRR19, RINL, GRIN2D, LIPE, RPS19, SLC1A5, RABAC1, TMEM143, DEDD2, CALM3, C5AR1, STRN4, PSG3, BBC3, KPTN, DHX34, GSK3A, CNFN, TEX101, PTGIR, PLA2G4C, EIF3K, ACP7, ZNF526, SIPA1L3, PSG8, CD79A, ECH1, KDELR1, LGALS7B, PRKD2, MRPS12, MEIS3, CIC, SYNGR4, ODAD1, GRIK5, MEGF8, SLC8A2, CRX, NOP53, EHD2, CEACAM8, ARHGAP35, CXCL17, ZC3H4, LIG1, ACTN4, DACT3, EMP3, ELSPBP1, LGALS7, FKRP, FBXO17, SARS2, C5AR2, CAPN12, CEACAM3, TPRX1, THOP1, RYR1, NFKBIB, SULT2A1, SAE1, CEACAM1, CEACAM6, ERF, CEACAM5, PAFAH1B3, CABP5, HNRNPL, CARD8
Column: NIHMS474982-supplement-2.xls-Sheet1-Gene_Name_6
Caption: rate and percentage of cells with nuclear AR localization (Fig. 2b, Supplementary Fig. 2a-c, **Supplementary Table 2**)

Paper: PMC3787876
